Paper: PMC9297571
Gene lists read by software from the paper's tables and supplementary files (Rummagene). Names were converted to human gene symbols, whatever the organism studied; row order is not kept.

Column: 12885_2022_9880_MOESM3_ESM.docx-0-Supplemental_table_3_Proteins_indentified_by_circRNA_pull_down_assay
Caption: a large group of RBPs was associated with circ_0000045 in HNSCC cells (Supplemental Table **3**)  Additional file 3
Genes (58): ACIN1, CHERP, CWC15, DDX23, DDX42, DDX5, DDX6, DHX15, DHX16, DIS3, EFTUD2, EIF4A3, ENO1, EXOSC10, EXOSC2, EXOSC3, EXOSC4, EXOSC6, EXOSC8, EXOSC9, HNRNPM, HNRNPU, HSPA1B, HSPA8, HSPA9, HSPD1, LSM4, PCBP1, PLRG1, PRPF19, PRPF31, PRPF40A, PRPF6, PRPF8, PUF60, RBM17, RBM25, RBMX, SART1, SF3A1, SF3A2, SF3B1, SKIC2, SKIC3, SKIC8, SNRNP200, SNRPB, SNW1, SRSF1, SRSF10, SRSF7, TCERG1, THOC2, U2AF1, U2AF2, U2SURP, USP39, XRN1
